Paper: PMC3182531
Gene lists read by software from the paper's tables and supplementary files (Rummagene). Names were converted to human gene symbols, whatever the organism studied; row order is not kept.

Column: NIHMS36028-supplement-2.xls-Supplementary_Table_A-Unnamed_3
Genes (89): AGAP2 AHI1 ALPK2 ARHGEF3 BACH2 BATF C2orf69 CARD11 CD5 CD58 CD86 CDC37 CHST12 CIMAP1B CLEC16A COXFA4 CXCR5 CYP24A1 DDAH1 DIAPH1 DKKL1 ELMO1 EOMES EVI5 EXTL2 FCRL3 GPR65 HHEX ICAM3 IL12A IL12B IL22RA2 IL2RA IL6 IL7R INAVA IRF8 KCNMA1 MAF MALT1 MAMSTR MANBA MAP3K14 MAPK1 MERTK MMEL1 MPV17L2 MYB MYC MYNN NCF4 NCOA5 NDFIP1 NFKBIZ PKIA PLCL2 PLEK PRDX5 PTGER4 PTPRK PVR RGS1 RGS14 RMI2 RNF213 RPS6KB1 RRAGD RREB1 SAE1 SLC15A2 SLC30A7 SORBS2 SOX8 SP140 STAT3 SYK TAGAP TCF7 TIMMDC1 TNFRSF1A TNFSF14 TNKS UBASH3B VWA8 WNT9B ZBTB46 ZFP36L1 ZMIZ1 ZNF438

Column: NIHMS36028-supplement-2.xls-Supplementary_Table_C-Unnamed_3
Genes (24): CBLB CD226 CD40 CD58 CD6 CLEC16A CXCR4 CYP27B1 EVI5 GPC5 IL12A IL7 IRF8 KIF21B MMEL1 MPHOSPH9 OLIG3 PTGER4 RGS1 STAT3 TMEM39A TNFRSF1A TYK2 ZMIZ1
